Source: Rummagene, which extracts columns of genes from supplementary tables. Genes are given as human symbols even where the study used another organism, and not in the table's order.

Genes (11): GAPDH, HRH1, HRH2, HRH3, IL31RA, MRGPRD, OSMR, RPL13A, TRPA1, TRPV1, TRPV4
Column: 12865_2024_Article_604.nxml-Table_2-Gene

Paper: PMC10863282
